Paper: PMC10043219
Source: Rummagene, which extracts columns of genes from supplementary tables. Genes are given as human symbols even where the study used another organism, and not in the table's order.

Column: fphar-14-1141800.nxml--Name
Caption: constructed to see whether ARC is combined with the top 8 core target proteins (**Table 4**)  Top ten targets information of PPI networkEGFRMAPK1PIK3CDMAPK14MDM2ESR1MMP1CXCR2
Genes (8): CXCR2, EGFR, ESR1, MAPK1, MAPK14, MDM2, MMP1, PIK3CD
